Gene lists read by software from the paper's tables and supplementary files (Rummagene). Names were converted to human gene symbols, whatever the organism studied; row order is not kept.

Genes (6): ALKBH5, FTO, IGF2BP1, IGF2BP2, IGF2BP3, METTL3
Column: main.nxml-Table_2-Targeting

Paper: PMC11976433
